Paper: PMC6461973
Gene lists read by software from the paper's tables and supplementary files (Rummagene). Names were converted to human gene symbols, whatever the organism studied; row order is not kept.

Column: 41416_2019_397_MOESM14_ESM.xlsx-Table_S6-Table_S6_List_of_upstream_regulators_impacted_after_TYRO3_knockdown_IPA_Upstream_regulator_analysis
Caption: factors TP53 and RB1 were predicted to be upregulated (Fig. 4a, lower panel, table **S6**)  Table S6
Genes (20): CCND1, CDKN2A, E2F1, E2F2, E2F3, E2F6, ESR1, FOXM1, FOXP3, HDAC1, KDM5B, MITF, MYC, NUPR1, RARA, RB1, RBL1, SMARCB1, TBX2, TP53

Column: 41416_2019_397_MOESM12_ESM.xls-Table_S4-Table_S4_List_of_differentially_expressed_genes_after_TYRO3_knockdown_adjusted_p-value_0_05_Ilog2_FC_I_0_58
Caption: Table S4
Genes (166): ABCC5, ABHD4, ACD, ARHGAP11A, ARHGAP19, ASF1B, ATAD5, AURKB, BLM, BORA, BTBD3, BTG1, BTG2, BUB1B, C3orf52, C5orf15, C6orf120, CASP8AP2, CASTOR1, CCDC150, CCDC34, CCNA2, CDC20, CDC45, CDC7, CDCA5, CDCA7, CDK1, CENPA, CENPM, CENPU, CEP128, CEP72, CFL2, CIT, CPAP, CROT, CTBP2, CTDSPL2, DDX11, DDX39A, DEK, DESI2, DLGAP5, DNAJB9, DNAJC16, DNMT1, DSCC1, DUSP5, DUT, EFNA1, EXO1, EXOSC8, FAM111B, FEZ2, FIGNL1, FKBP14, FRMD4B, G2E3, GABARAPL1, GBP1, GINS1, GINS2, GSN, GSTCD, H4C3, HAUS4, HELLS, HJURP, HNRNPC, IL6R, INCENP, ITPKC, KCTD21, KDM7A, KIF15, KIF4A, KLHL29, LAMC1, LIMK2, LMBR1L, LRRCC1, LURAP1L, LYPD3, LYRM7, MAD2L1, MARCKS, MCM2, MCM3, MCM5, MCMBP, MIS18BP1, MLH1, MND1, MPZL3, MRPS27, MTHFD1, NASP, NCAPG, NDC1, NEIL3, NEK10, NEK2, NMRK1, ORC1, OSBPL1A, PAQR4, PARPBP, PBK, PDCD4, PIMREG, PLK1, PLK2, PMCH, POC1A, POLD1, POLD3, POLE2, PPT2, PRIM1, PSMC3IP, RBL1, RECQL4, RFC5, RFWD3, RMI2, RNASEH2A, RNASEL, RRM2, SAC3D1, SACK1D, SC5D, SECISBP2L, SENP1, SERINC1, SGO1, SOX9, SPDL1, SSRP1, STIL, STX3, SUV39H2, TBC1D31, TDP1, TEDC1, TGFBR2, THRB, TICRR, TM2D1, TMEM40, TNFSF9, TP53INP2, TRIP13, TSPAN31, TTF2, TYMS, TYRO3, USP1, WDR76, YPEL5, ZBTB34, ZGRF1, ZNF217, ZNF267, ZNF277, ZWINT

Column: 41416_2019_397_MOESM12_ESM.xls-Table_S4-Unnamed_3
Caption: Table S4
Genes (114): AMD1, ANKRD12, ARHGEF39, AUNIP, BEND3, BRCA1, C1orf198, C5orf34, CCN2, CCT5, CDCA3, CDCA8, CDK4, CENPW, CEP78, CHAF1A, CIP2A, CLSPN, CNOT6, CYP1A1, CYRIB, DAG1, DEPDC1B, DIAPH3, EML4, ESPL1, FAM161A, FANCB, FANCG, FANCM, FEN1, FLVCR1, FN3KRP, FOXRED1, GINS3, GPSM2, H2AX, H2AZ1, HAUS1, HAUS2, HAUS6, HAUS7, HMGB2, HSD17B6, IFIT1, IMPA2, KIF20B, KIF22, KIF2C, KIFC1, KNL1, LACTB, LIG1, LIPH, LRRC8B, LSM5, MCM4, MCM6, MCM7, MCUB, MDC1, NAP1L1, NCAPD3, NEDD1, NRM, NUCKS1, NUFIP1, NUP62, OAS3, PABIR2, PARP2, PCNA, PGP, PKMYT1, PLK4, POLA1, POLA2, PTPN11, PTTG1, RAD18, RAD54B, RAD54L, RAP2C, RBFOX2, RFC2, RHNO1, RNF11, SAE1, SAP30, SAPCD2, SERTAD2, SIVA1, SKA3, SLC25A10, SLF1, SNRNP40, STX12, STYK1, SUZ12, TEDC2, TFAM, TIPIN, TMEM107, TMPO, TONSL, TRAIP, TSEN15, TUBB4B, TUBG1, UNG, UTP4, VRK1, XRCC3, XRCC4
